Source: Rummagene, which extracts columns of genes from supplementary tables. Genes are given as human symbols even where the study used another organism, and not in the table's order.

Genes (916): A2ML1, AADACL2, ABCA1, ABCA12, ABCA3, ABCD1, ABCG1, ABHD12B, ABHD4, ABL2, ABLIM2, ABLIM3, ABTB2, ACKR2, ACP7, ACSL1, ACTBL2, ACVR1C, ADAM19, ADAMTS14, ADAMTS17, ADAMTSL4, ADAP2, ADGRE2, ADGRF4, ADGRG1, ADGRL2, ADHFE1, ADM2, ADORA2A, ADSS1, AHNAK2, AKAP12, AKAP13, ALDH3B1, ALDH3B2, ALDH5A1, ALOX12B, ALOXE3, AMN, AMZ1, ANK3, ANKRD1, ANKRD22, ANXA9, APOB, APOBEC3A, APOE, AQP9, ARAP2, ARC, ARG1, ARHGAP27, ARHGAP28, ARHGAP30, ARHGAP32, ARHGEF10L, ARHGEF37, ARHGEF4, ARRDC4, ASPRV1, ASTN1, ATAD3C, ATG9B, ATOSA, ATOSB, ATP10B, ATP12A, ATP2C2, ATP6V1B2, ATP6V1C2, ATP7A, AVPI1, AZGP1, B4GALNT3, BAIAP3, BAMBI, BARX2, BATF2, BBOX1, BCL6, BHLHE40, BICDL2, BLACAT1, BLNK, BLOC1S5, BMF, BMP6, BNIP3L, BNIPL, BPIFC, BSPRY, BTC, BTG1, C11orf96, C12orf56, C15orf62, C1QTNF6, C1orf226, C1orf74, C2, C2CD4C, C3orf52, C5orf46, C6orf132, C6orf15, CA2, CACFD1, CADM4, CALB2, CALHM5, CALML5, CAMK1D, CAMK2D, CAMSAP3, CARD14, CARD18, CASTOR1, CASZ1, CBLN1, CCDC149, CCIN, CCNA1, CD22, CD24, CD36, CD55, CD6, CD68, CD86, CDC42BPG, CDH16, CDKN1C, CDKN2B, CDSN, CEACAM1, CEACAM19, CEACAM6, CEBPA, CEBPB, CGN, CHAC1, CHD5, CHGA, CHP2, CHRNA9, CITED2, CKB, CLCF1, CLCN7, CLDN1, CLDN16, CLDN17, CLDN4, CLDN6, CLDN9, CLEC11A, CLIC2, CLIC3, CLIC5, CLIP1, CLIP4, CMKLR2, CMYA5, CNFN, CNGA1, COL1A1, COL6A1, COXFA4L3, CPE, CPEB2, CPEB3, CPEB4, CPLX1, CPT1A, CPXM2, CRABP2, CRACDL, CRCT1, CREBRF, CREG2, CRISPLD2, CRYAB, CRYBG2, CRYM, CSF1R, CSF2RB, CSGALNACT1, CST6, CSTA, CSTB, CTNS, CTSA, CTSD, CWH43, CYFIP2, CYP1A1, CYP1B1, CYP2E1, CYP2W1, CYP4B1, CYP4F22, CYP4F3, CYSRT1, DAPK1, DBNDD1, DBP, DCUN1D3, DDIT3, DEFB1, DEFB103B, DEGS2, DENND2C, DENND6B, DEPP1, DGAT2, DHDH, DHRS9, DIO2, DLX3, DLX5, DMKN, DNAJB2, DNASE1L2, DOCK3, DOP1B, DSC1, DSC2, DSG1, DSG3, DSG4, DSP, DTNA, DUOX1, DUOX2, DUOXA1, DUSP10, DYRK1B, DYSF, EEF1A2, EEIG1, EFNA3, EGF, EGR3, ELF3, ELF5, ELMOD1, ELOVL4, ELOVL7, EML1, EN2, ENDOU, EPHA4, EPHB3, EPHX3, EPPK1, EPS8L1, ERBB3, ERV3-1, ETNK1, EVPL, EXD3, EXPH5, FA2H, FAM131C, FAM180A, FAM222B, FAM25A, FAM3D, FAM43A, FAXDC2, FBP1, FBXL16, FBXL20, FBXO10, FBXW10B, FCHO2, FCHSD1, FERMT1, FETUB, FGD3, FGF11, FLCN, FLG, FLG2, FLNC, FLVCR2, FNIP2, FOSB, FOXA1, FOXN1, FOXO4, FOXQ1, FRMD8, FRMPD1, FTH1, FTL, FUT2, FUT3, GAA, GAB1, GAB2, GABARAPL1, GADD45G, GALNT5, GAREM1, GAS7, GAST, GBA1, GBP2, GCNT2, GCNT3, GCNT4, GDA, GDPD3, GEM, GGT6, GIPR, GJA4, GJB4, GJB6, GLI2, GLIPR2, GLMP, GLRX, GLTP, GPAT3, GPNMB, GPR137B, GPR15LG, GPR27, GPRC5A, GPSM1, GRAMD1C, GREB1, GRHL1, GRHL3, GRIN3B, GSDMA, GSE1, GSN, H1-2, H2AC19, H2AC25, H2AC6, H2AC8, H2BC11, H2BC21, H2BC5, H3C10, H3C4, H3C6, H4C8, HAL, HAP1, HAS1, HBEGF, HBP1, HDAC9, HECW2, HES5, HIC2, HID1, HKDC1, HLA-G, HMOX1, HOPX, HPGD, HR, HRNR, HS3ST1, HSD17B14, HSD3B7, HSPA6, HSPB1, HSPB8, HYAL1, ID2, ID4, IDUA, IFITM10, IGF2, IGFL2, IGIP, IL13RA2, IL1RN, IL33R, IL34, IL36G, IL36RN, IL38, INA, INAVA, IRAG1, IRF6, ISG20, ITGB7, ITPKC, ITSN2, IVL, JMJD7-PLA2G4B, JUP, KALRN, KANK3, KANK4, KAT2B, KBTBD11, KCNC3, KCNG1, KCNH2, KCNK1, KCNK12, KCNN4, KCTD21, KDM6B, KDM7A, KIAA0513, KIF12, KIF1A, KLF2, KLF3, KLF4, KLHL21, KLHL24, KLHL28, KLK11, KLK12, KLK13, KLK14, KLK5, KLK6, KLK7, KLK8, KLK9, KPNA7, KPRP, KRT1, KRT13, KRT16, KRT17, KRT2, KRT23, KRT34, KRT6B, KRT6C, KRT76, KRT78, KRT79, KRT80, KRT81, KRT9, KRTDAP, LBH, LCE1A, LCE1B, LCE1C, LCE1D, LCE1E, LCE1F, LCE2A, LCE2B, LCE2C, LCE2D, LCE3A, LCE3C, LCE3D, LCE3E, LCE6A, LCN2, LEMD1, LEPR, LGALSL, LHFPL2, LIF, LIPH, LIPK, LIPM, LIPN, LMF1, LMO7, LNX1, LONRF2, LRAT, LRATD1, LRRC37A3, LRRC4, LRRC8A, LRRC8E, LURAP1L, LY6D, LY6G6C, LY96, LYNX1, LYPD3, LYPD5, LYST, MAB21L4, MAF, MAFB, MAFG, MAL2, MAP1LC3A, MAP2, MAP3K8, MAPK8IP2, MARCO, MAST1, MAST4, MCOLN1, MELTF, MEOX1, METRNL, MFAP3L, MIMS1, MINDY2, MLIP, MLPH, MNT, MPZL3, MTSS1, MUC15, MUC16, MUC3A, MXD1, MYCN, MYH14, MYL9, MYO1G, MYO5B, MYOM3, MYPN, MYRF, MYRFL, NAALADL2, NATD1, NBEA, NCCRP1, NCF2, NDN, NDRG1, NDRG2, NDRG4, NEB, NEBL, NECTIN4, NEDD8-MDP1, NEFM, NEU1, NFATC2, NGEF, NIPAL2, NIPAL4, NKPD1, NLRP10, NLRX1, NOCT, NOD2, NOTCH3, NOX5, NPAS1, NR4A3, NRARP, NTN4, NWD2, OCLN, ODAPH, OLAH, OLFM2, OSGIN1, OTOA, OTUB2, OVOL1, P2RY6, PAIP2B, PALM, PANX2, PAQR5, PARD6B, PAX8, PBXIP1, PCDH1, PCDH9, PCDHA12, PCDHA13, PCDHB15, PCDHB2, PCDHGA7, PCDHGA9, PCDHGB3, PCDHGB6, PCDHGB7, PCDHGC3, PCDHGC5, PCMTD1, PCSK1N, PDCD4, PEDS1, PGBD5, PGCKA1, PGLYRP3, PGLYRP4, PHF24, PHLDA3, PHLDB3, PHYHIP, PI3, PIK3C2B, PIK3IP1, PIM1, PIP5KL1, PIR, PITPNM2, PITX1, PKD1L2, PKIB, PLA2G2F, PLA2G3, PLA2G4B, PLA2G4C, PLA2G4D, PLA2G4E, PLAAT2, PLAAT3, PLCD1, PLCXD1, PLEKHA7, PLEKHG1, PLEKHG6, PLEKHM1, PLEKHN1, PMFBP1, PNMA6A, PNPLA1, PNRC1, PODNL1, PODXL, POF1B, POLR2J3, POU2F3, PPFIBP2, PPM1H, PPP1R15A, PPP1R3B, PPP1R3F, PPP2R2C, PRB2, PRDM1, PRKG1, PRKN, PRODH, PRR15L, PRR9, PRSS22, PRSS27, PRSS3, PRSS8, PSAPL1, PSCA, PSG4, PSG9, PSORS1C2, PTGER3, PTPN21, PTPRJ, PTPRM, PTPRR, PXDNL, PYGB, RAB11FIP1, RAB27B, RAET1E, RAET1G, RAET1L, RAP1GAP, RAPGEF2, RARRES1, RASD1, RASEF, RASGEF1B, RASGRP3, RBBP8NL, RDH12, RDH16, RENBP, RGPD1, RGPD4, RGPD8, RGS17, RGS18, RHCG, RHOBTB1, RHOU, RHOV, RNASE7, RNASEL, RNF122, RNF144A, RNF222, RNF223, RNF224, RNF225, RNF39, ROPN1, RORA, RPS10-NUDT3, RPTN, RRAD, RRAGC, RRAGD, RSAD2, S100A12, S100A7, S100A8, S100A9, S100P, SACK1E, SBSN, SCEL, SCN3B, SCNN1D, SCX, SDCBP2, SDR9C7, SEMA4G, SEMA5B, SEMA7A, SERINC5, SERPINA3, SERPINB3, SERPINB4, SERPINB5, SESN2, SGPP2, SH3KBP1, SH3RF3, SHC2, SHF, SHISAL1, SIK1, SIPA1L2, SLC15A1, SLC16A13, SLC17A5, SLC20A2, SLC22A23, SLC25A42, SLC25A45, SLC26A9, SLC28A3, SLC29A3, SLC2A12, SLC30A1, SLC37A2, SLC38A7, SLC39A2, SLC44A3, SLC44A5, SLC49A3, SLC4A8, SLC5A1, SLC66A1, SLC6A14, SLC8A2, SLITRK6, SLPI, SMIM5, SMPD3, SMURF1, SOCS6, SORCS2, SORT1, SOWAHB, SOX9, SP6, SPANXN5, SPATA31G1, SPDYA, SPINK1, SPINK5, SPNS2, SPOCD1, SPOCK1, SPP1, SPRR1A, SPRR1B, SPRR2B, SPRR2D, SPRR2E, SPRR2F, SPRR2G, SPRR3, SPRR4, SPRY2, SPSB4, SPTSSB, SQSTM1, SRMS, ST3GAL6, ST6GALNAC2, STAT4, STEAP4, STK40, STX11, STX3, SULT2B1, SVIL, SYNE4, SYNGR1, SYNRG, TAGAP, TAGLN, TAS1R3, TBC1D3C, TBC1D3L, TBX19, TCAF2, TCHHL1, TCN1, TCP11L2, TDRD5, TEC, TGM1, TGM5, THAP8, THEM5, THNSL2, TIAM1, TIMP2, TINCR, TIPE3, TJP3, TLR5, TM4SF19, TMC6, TMC7, TMEM170B, TMEM184A, TMEM255A, TMEM38A, TMEM45A, TMEM45B, TMEM79, TMEM86A, TMEM88, TMEM91, TMPRSS11E, TMPRSS11F, TMPRSS13, TMPRSS4, TMTC1, TNNT2, TNXB, TOM1, TP53I3, TP53INP1, TP53INP2, TPPP, TPPP3, TPRG1, TREX2, TRIM16, TRIM17, TRIM2, TRPV3, TSC22D2, TSPAN10, TTC39A, TTC9, TTYH1, TUBB2A, TXNIP, UBL3, ULK1, UNC13A, UNC13D, UPK1A, UPK1B, UPK3BL1, USP2, VASN, VAT1, VAV1, VGLL3, VPS4B, VPS9D1, VSIG10L, VWF, WFDC12, WFDC5, WNT2B, WNT9A, WSB1, XKRX, YOD1, YPEL2, YPEL3, YPEL4, YPEL5, ZBTB20, ZBTB43, ZBTB7C, ZFP2, ZFP36, ZFYVE1, ZNF117, ZNF165, ZNF185, ZNF425, ZNF429, ZNF578, ZNF610, ZNF681, ZNF750, ZNF821, ZNF91, ZSWIM4
Column: mmc2.xlsx-PBRM1_KD_up-Table_S1_Differentially_expressed_genes_with_PBRM1_knockdown_in_the_progenitor_state_Related_to_Figure_1

Genes (328): ADAMTS12, ADM5, AEBP1, AGMAT, AKAP19, ALPL, ANKLE1, ANKRD33B, ANKRD34A, ANKRD36, ANP32E, AOX1, APLN, APOL1, ARG2, ARHGEF39, ARL9, ASPHD1, ATAD5, AURKB, BDKRB1, BIRC5, BMERB1, BOC, BORA, BUB1, BUB1B, C5orf34, C8orf88, CA10, CABLES1, CBR3, CCBE1, CCDC138, CCDC152, CCDC18, CCDC34, CCDC74B, CCDC85B, CCNA2, CCNB1, CCNB2, CCNJL, CCNO, CD163L1, CD1D, CDC20, CDC6, CDCA2, CDCA3, CDCA7, CDCA7L, CDH11, CDH24, CDK1, CDKN3, CENPE, CENPH, CENPP, CENPV, CENPW, CEP55, CLDN11, CLMP, CMSS1, CNTNAP1, COL11A1, COL12A1, COL4A4, COL5A2, COL8A1, COL8A2, CPA2, CPAP, CPED1, CPS1, CPVL, CSF3, CTNNAL1, CTSE, CTSK, CYP24A1, CYP2U1, DDIAS, DDIT4L, DEK, DENND2A, DIAPH3, DLGAP5, DLK2, DLL1, DOCK2, DOK1, DUSP9, DZIP1, DZIP1L, EDARADD, EDNRA, EFEMP1, EFHC1, EFNB3, EID3, EME1, ENKD1, EOMES, ERCC6L, ERVMER34-1, EXOSC3, FABP7, FAM167A, FAM181B, FANCD2, FBLN5, FBXO43, FGF5, FGFBP1, FGFR1, FGFR3, FIBIN, FKBP11, FLI1, FMOD, FOXL2, FSIP1, FZD2, GALNT18, GAS6, GBX2, GINS2, GIPC2, GLDC, GLT8D2, GLUL, GMNN, GNB3, GOLGA8R, GPR63, GPR85, GPSM2, H2AC20, H2AX, HAS2, HERC5, HES7, HHIP, HIBADH, HMGB1, HMGB2, HMGN2, HMGN5, HMMR, HMSD, HPDL, HPRT1, HSP90B1, HTR1B, HYI, IGFLR1, IL12RB2, IL24, IL31RA, IL7R, ISM1, ITGA4, KCNQ5, KCNU1, KIF14, KIF15, KIF18A, KIF18B, KIF20A, KIF20B, KIF22, KIF23, KIF2C, KLHL13, KRT222, LEF1, LGALS9B, LMNB1, LNP1, LRIG1, LRP4, LRRC17, LRRC46, LRRCC1, MAD2L1, MCAM, MCM7, MDK, MECOM, MED30, MIS18BP1, MND1, MNS1, MOXD1, MPHOSPH9, MPP4, MUTYH, NAALADL1, NASP, NCAPG, NDC80, NDUFC2-KCTD14, NEIL3, NETO2, NGFR, NKX3-1, NRG1, NUDT11, NUF2, PAICS, PAPSS2, PARP3, PARPBP, PBK, PBRM1, PCDH18, PCNA, PDPN, PEG10, PHETA2, PIF1, PIMREG, PLAC1, PLAC8, PLCD4, PLK4, PMS1, POC1B-GALNT4, POLD1, POLE2, PON3, PRDM8, PRIM1, PRIMPOL, PROB1, PSIP1, PSMB9, PSRC1, PTMA, PTTG1, PTX3, RABL2B, RAD51AP1, RAD51C, RAD54B, RASSF10, RECQL4, RFC3, RFC4, RFC5, RFESD, RPA3, RPL39L, RRP9, RUMY1, RUMY2, RUMY4, S100B, SACK1D, SAMHD1, SCN2B, SCN4B, SEMA3D, SERP2, SFXN2, SGO2, SHCBP1, SKP2, SLC10A2, SLC16A7, SLC1A3, SLC29A1, SLC38A4, SLC43A1, SLC4A4, SLC4A7, SLC8A1, SLF1, SLITRK5, SMC4, SORL1, SOX11, SPC24, SPC25, SPINDOC, STAC, STAR, STMN1, SUV39H2, SV2A, SYT11, TCEAL7, TEAD4, TFPI2, THBS1, THBS2, THBS4, THOC6, TLL1, TLR3, TNFRSF6B, TOE1, TOP2A, TP53AIP1, TREM2, TRIP13, TYMS, UBA7, UBE2S, UBE2T, UFSP1, UGT3A2, UGT8, VRK1, VWA2, WIPF1, XRCC2, XRCC3, ZNF22, ZNF300, ZNF492, ZNF594, ZRANB3, ZWILCH, ZWINT, ZYG11A
Column: mmc2.xlsx-PBRM1_KD_down-Table_S1_Differentially_expressed_genes_with_PBRM1_knockdown_in_the_progenitor_state_Related_to_Figure_1

Genes (306): AADACL2, ABCB11, ABCG2, ABCG4, ADAP2, ADGRG2, AJAP1, ALDH1A2, ALOX12B, AMZ1, ANKRD31, ANXA9, APLN, APOB, AQP6, ARC, ARID5B, ARL9, ARNT2, ASPRV1, ATF3, AVPI1, BDH1, BEGAIN, BOC, BPY2B, C11orf96, C2CD2L, C8orf88, CA12, CASP14, CAV2, CCDC152, CCK, CCL22, CCN2, CDH11, CDSN, CERS1, CGA, CITED2, CLDN17, CLIC5, CNFN, CNNM4, COL8A2, CRCT1, CSRNP1, CTNNAL1, CTSK, CYP4F22, DAW1, DEFB103B, DEFB4A, DIAPH3, DIO2, DLGAP4, DLL1, DOK1, DOK7, DUSP1, DUSP9, DZIP1L, ELOVL4, EPOP, EPS8, ESYT3, F12, FADS6, FAM167A, FAM181B, FAM216A, FAM25A, FAP, FBXO27, FCHSD1, FGF19, FIBIN, FLG, FRAT1, FZD2, GAS7, GCOM1, GEM, GGCT, GGT6, GIPC2, GJB4, GLB1L2, GLTP, GRB14, GREM1, GUCA2B, H1-10, H1-3, H1-4, H2AC8, H2AJ, H2BC11, H2BC21, H4C16, H4C8, HAS2, HES7, HILPDA, HMCN1, HMOX1, HOXD1, HPSE, HSPA1B, HSPA6, HSPB2, HSPB8, IER3, IFRD1, IL16, IL36G, IL36RN, IL38, ILRUN, IMPA2, INSYN1, IRAG1, ITGA4, ITGB7, JUNB, KCTD11, KLHL21, KLK9, KPLCE, KPRP, KRT24, KRT33B, KRT34, KRT37, KRT75, KRT77, KRT78, KRT84, KRTAP19-1, KRTAP2-3, KRTAP3-2, KRTAP4-2, LAMA1, LCE1B, LCE1C, LCE2A, LCE2B, LCE2D, LCE3A, LCE3C, LCE3D, LCE3E, LCE4A, LCE5A, LIPK, LIPN, LOXL2, LRFN4, LRRN1, LY6G6C, MAFB, MAP1LC3B, MAP1LC3B2, MAP2K3, MBD3L2, MC5R, MDK, MEX3B, MID1IP1, MKX, MMRN2, MPP7, MRAS, MYPN, NAGS, NDRG1, NPR2, NR4A1, NR4A3, NSG1, NT5C3A, NT5M, NTNG2, NTSR1, NWD2, OASL, OR10S1, OSBP2, OTOP3, OVOL1, P2RY1, PBRM1, PCDH18, PEX39, PGLYRP3, PKP1, PLA2G4E, PLPPR5, PLSCR3, PNPLA1, PPP1R15A, PPP2R2B, PRAMEF12, PRAMEF8, PRG2, PRPS2, PRR9, PSG6, PSORS1C2, RAB38, RAET1G, RASD1, RASD2, RASGEF1B, RASSF10, RCC1, RFPL4A, RFPL4B, RHOJ, RND1, RNF103-CHMP3, RNF223, RNF225, SAA2, SALL4, SATL1, SBSN, SCN1A, SCN4B, SCN7A, SCNN1D, SERP2, SHOC1, SLAMF7, SLC18A3, SLC1A6, SLC27A3, SLC35E4, SLC40A1, SLC6A11, SLC7A4, SLC8A1, SLURP1, SNCA, SNCB, SOCS3, SOX11, SPATA31G1, SPINK1, SPINK6, SPINK7, SPRR1A, SPRR1B, SPRR2A, SPRR2B, SPRR2D, SPRR2E, SPRR2F, SPRR2G, SPRR3, SPRR4, SPX, SRL, STEAP1B, STX11, SV2A, SYBU, SYNM, SYNPO2L, TCP11L2, TEAD4, TENT5B, TEX12, TGM1, TGM3, TIPE3, TMEM217, TMPRSS13, TRIM43, TRIM43B, TRIM49, TRIM49B, TRIM49C, TRIM49D2, TRIM51, TSLP, TULP4, TYRP1, ULBP1, UPP1, USP2, VASN, VGF, VSIR, XIRP2, XKRX, ZFP36, ZMAT4, ZNF165, ZNF460, ZNF474, ZNF705A, ZNF705G, ZNF804A, ZSCAN4
Column: mmc3.xlsx-PBRM1_KD_down-Table_S2_Differentially_expressed_genes_with_PBRM1_knockdown_in_the_differentiation_state_Related_to_Figure_2

Genes (114): ACADSB, AGO4, AKAP12, ARHGAP18, ARHGAP28, ART5, BBC3, BBS9, BCL2L11, BIVM-ERCC5, BORCS8-MEF2B, BST2, BTBD8, C19orf81, CCDC154, CCNG1, CD86, CDH10, CDKN1B, CHADL, CHN1, CLIP4, CMTM3, COL4A5, CPE, CPQ, CREB5, CTHRC1, CYGB, DICER1, DRC11, DTNA, EDA2R, ELAPOR1, ELAPOR2, FAAH2, FAM13C, FAXDC2, FBXL2, FECH, FILIP1L, GALC, GALNT7, GBP2, GLIPR1, GOLGA8R, GPR143, GPR75-ASB3, GRIN3B, GSTM2, H2AC18, HFE, HHAT, IGF2BP3, IL1R1, IL1RAP, ING4, KDM5D, LAMC1, LIPA, LIPT2, LRRC10B, MBTD1, MELTF, MPP2, MXRA8, MYRF, NAPEPLD, NELL2, NPIPA8, PANX2, PARP11, PBXIP1, PCDHA12, PDCD4, PDGFD, PNMA6A, PSD3, PTCHD4, PTPN21, PTPRJ, PXDNL, RASEF, RASSF4, REV3L, RGPD3, RNASEL, RUNX2, SEMA4G, SERHL2, SERPINA3, SERPINA4, SLC19A3, SLC25A13, SLC35D1, SLC46A3, SPOCD1, SRD5A3, TAGLN, TDRD5, THRB, TICAM2, TM4SF19, TMCC2, TNFRSF10C, UNC13B, VPS13C, WEE1, ZNF117, ZNF234, ZNF429, ZNF491, ZNF493, ZNF512
Column: mmc3.xlsx-PBRM1_KD_up-Table_S2_Differentially_expressed_genes_with_PBRM1_knockdown_in_the_differentiation_state_Related_to_Figure_2

Genes (328): ABCA12, ABCC4, ABHD17B, ACTL7B, ACTN1, ACVR1, ADAM9, ADGRG1, ADGRL2, ADK, ADNP, ADSS2, AEBP2, AGPS, AHNAK, AKAP13, AKIRIN1, AMIGO2, ANKRD22, ANKRD28, ANXA2, ANXA3, ANXA5, AOPEP, APP, ARHGAP18, ARHGAP24, ARHGAP32, ARHGAP5, ARHGEF28, ARHGEF4, ARID5B, ARL8B, ATP10D, B3GNT5, BLNK, BPTF, BRD4, C1orf21, C9orf85, CALD1, CAMSAP1, CASP10, CASZ1, CCL28, CCNG2, CCSER2, CD44, CDC42EP3, CDK17, CERS3, CHST1, CHSY1, CIPC, CLCA2, CLCN3, CLDN16, COBLL1, COLGALT2, CPE, CPEB3, CRADD, CRIPT, CRYBG1, CSNK2A1, CSTA, CTTNBP2NL, CXCR2, DCBLD2, DERA, DIAPH1, DIPK1A, DNMBP, DSC1, DSE, DSG1, DSG3, DSP, DYRK1A, DYRK1B, EFCAB11, EFNA5, EGFR, EGLN3, EGR2, EHBP1, ELF1, ELL2, ELOF1, EPAS1, EPB41, EPGN, EPHB2, ETS1, FAM120C, FEM1B, FGD4, FHIP1A, FILIP1L, FKBP15, FKBP5, FLNB, FMNL2, FNDC3A, FNIP2, FOXN4, FOXO1, FRMD6, FSBP, FTO, G3BP2, GADD45A, GAN, GAREM1, GDF7, GEMIN6, GNA13, GNAI1, GOSR1, GRAMD2A, GTF2E2, GTF2F2, HES1, HIF1A, HIPK2, HIVEP2, HMGA2, HMGXB3, HMOX2, HS3ST1, HSD17B12, HSPA13, HTR7, IL20RB, INPP4B, INPP5D, IQGAP1, ITGA2, ITPR2, IVL, KANSL1, KCNJ4, KIF20B, KIF2A, KLF7, KMT2E, KRT6A, KTN1, LAMA3, LAMC2, LGR4, LIMK2, LIPC, LIPG, LONP2, LORICRIN, LRRC1, LYPD6B, MACO1, MAFB, MAGI1, MAIP1, MAL2, MAP2K5, MAP3K20, MAP3K4, MAP4K4, MAPK10, MAPK14, MAST4, MBNL1, MED12L, MEMO1, MET, METTL21C, MEX3C, MFAP1, MTPN, MYH9, MYO1B, MYO5A, NAA50, NAV2, NECTIN4, NEDD4L, NFATC3, NFIA, NFIB, NOTCH3, NRG1, NT5C3A, NUDCD1, OSBPL9, P3H2, PARP8, PDE9A, PDIK1L, PDLIM5, PERP, PEX3, PGK1, PHF21A, PHLDB2, PIK3CD, PKP1, PLA2R1, PLD1, PLEKHA7, PLEKHF2, POU3F1, PPFIBP1, PPP2R2A, PPP2R2B, PPP2R5E, PPP3R1, PRAG1, PRICKLE2, PRKCH, PRSS23, PRSS3, PSMD10, PTPN13, PTPRZ1, PUM1, RAB18, RASA3, RASAL2, RASSF10, RASSF9, RBBP8, RBMS1, RERE, RGMB, RLIG1, RNF10, ROBO1, ROR1, RTN4, RUFY3, S100A14, S100A2, SBF2, SCEL, SDC1, SEL1L, SEMA3A, SEMA4D, SEPTIN10, SEPTIN5, SERPINB5, SESN1, SETD5, SGPP2, SIRPB2, SLC12A6, SLC22A23, SLC25A42, SLC38A1, SLMAP, SMURF2, SP100, SP140L, SPACA1, SPIDR, SPRED1, SPRR1B, SPRR2E, SPRR4, SPRTN, SSBP2, SSBP3, STK3, STMP1, STX19, SULT1E1, SVIL, SYCE3, SYT7, TAF13, TANK, TAOK3, TBC1D23, TBC1D5, TBC1D9B, TBL1XR1, TEAD1, TET2, TGFBR1, TINCR, TIPARP, TJP2, TM9SF4, TMCC1, TMEM131, TMEM167B, TMEM245, TMOD3, TNFAIP8, TPD52L1, TPST1, TRERF1, TSC22D2, UBE2G1, UGP2, UGT1A6, USH1G, USP15, USP3, VCF1, VEGFC, VTA1, WASL, WDFY2, WDPCP, WNK1, WWTR1, YAP1, YOD1, YWHAH, YWHAZ, ZBTB16, ZFAND6, ZFHX2, ZNF317, ZNF385A, ZNF552, ZNF677, ZNRF2
Column: mmc4.xlsx-PBRM1_ChIP_increased-Unnamed_9

Genes (118): ACVR1B, ADAR, AHCY, AKAP12, ANKRD34B, ANKRD36, ANO1, ARHGEF37, ARID3A, ASPSCR1, AURKB, AVPR1A, BRMS1L, CAD, CALHM6, CATSPER3, CBR4, CCDC88B, CCNA2, CDC6, CDCA5, CEP55, CHST15, CLPTM1L, CSPG4, CTNNAL1, DHFR, DNAJB6, DOCK2, EEIG2, EMC9, EOMES, ERCC6, FAM120B, FBLN2, FLYWCH2, FOXM1, FUNDC2, FZD9, GFAP, GGA2, GINS2, HJURP, HMHB1, IL33R, JARID2, KIF3C, KLF1, KLF13, LAPTM4A, LDLRAD3, LGALS7B, LRRN4, MPRIP, MTFR1, NACAD, NCAPG2, NEDD9, NOTCH2, NTM, PADI4, PARN, PDE1C, PDZK1, PIWIL1, PLCB2, PLD1, PLK1, POLQ, PRR19, PRXL2C, RAB24, RBFOX3, RBM4B, RIPK4, RIPOR3, RNF152, RTL8B, SEMA4F, SFRP1, SGCA, SHCBP1, SHISA2, SHTN1, SKA1, SLC24A4, SLC35A1, SLC9B2, SLMAP, SMYD3, SORBS3, SORCS1, SPC24, SPC25, ST3GAL4, STAT1, STYXL2, TAF5, TCF25, THOC5, TIMP1, TMC8, TMEM160, TNF, TRABD2A, TRIB3, TRIL, TSTD3P, TTC21B, UNC13D, UROD, VAV2, WDFY4, ZNF185, ZNF212, ZNF367, ZNF430, ZNF569
Column: mmc4.xlsx-PBRM1_ChIP_reduced-Unnamed_9

Genes (1584): A2ML1, A4GALT, ABAT, ABCA1, ABCA12, ABCA13, ABCA2, ABCA3, ABCA7, ABCB9, ABCD1, ABCG1, ABHD17C, ABHD3, ABHD5, ABHD8, ABL2, ABLIM2, ABLIM3, ABTB1, ABTB2, ABTB3, ACAA1, ACAN, ACAP3, ACBD4, ACE2, ACER2, ACKR2, ACOT7, ACOX1, ACOXL, ACP3, ACP5, ACP7, ACSL1, ACTR3C, ACVR1C, ACVR2B, ADAM19, ADAM9, ADAMTS14, ADAMTS17, ADAMTSL4, ADAP1, ADAP2, ADARB2, ADAT3, ADCY9, ADGRE2, ADGRE5, ADGRF1, ADGRG1, ADGRL2, ADHFE1, ADIRF, ADM2, ADRB3, AGPAT3, AGPAT5, AHDC1, AJM1, AK9, AKAP13, ALDH1A3, ALDH3B1, ALDH3B2, ALOX12B, ALOXE3, ALPP, AMDHD2, AMFR, AMPD3, AMZ1, ANGPTL4, ANK3, ANKRD22, ANKRD46, ANO8, ANXA1, ANXA11, ANXA9, AP1M2, AP1S3, AP5B1, APOBEC3A, APP, APPBP2, AQP11, AQP3, AQP9, ARAP2, ARC, ARG1, ARHGAP17, ARHGAP27, ARHGAP30, ARHGAP32, ARHGAP5, ARHGEF10L, ARHGEF2, ARHGEF37, ARHGEF38, ARID3A, ARID3B, ARID4A, ARL6IP5, ARL8B, ARRB1, ARRDC1, ARRDC3, ARRDC4, ASAP2, ASB9, ASIC3, ASPRV1, ATAD3C, ATF3, ATF7IP, ATG2A, ATG4A, ATG9B, ATL2, ATOSA, ATP10B, ATP12A, ATP1B1, ATP2C2, ATP6AP1, ATP6V0A1, ATP6V0C, ATP6V1A, ATP6V1B2, ATP6V1C2, ATP6V1D, ATP6V1G1, ATP9A, ATXN3, AVIL, AVPI1, AZGP1, B3GALT4, B3GAT3, B3GNT3, B3GNT8, B4GALT1, B4GALT3, B4GAT1, BAIAP2, BAMBI, BBC3, BBLN, BCL2L11, BEAN1, BICD2, BICDL2, BIRC3, BKGD, BLACAT1, BLZF1, BMAL2, BMF, BMP2, BMP6, BNIP3L, BNIPL, BORCS8-MEF2B, BPIFC, BRAF, BRWD1, BSDC1, BSPRY, BTBD9, BTG1, BTG2, C10orf95, C11orf52, C11orf91, C12orf76, C15orf62, C18orf32, C1orf116, C1orf198, C1orf210, C1orf74, C2CD2L, C3, C3orf52, C6orf132, C6orf15, C8orf44-SGK3, CACFD1, CADM4, CALB1, CALCOCO1, CALHM5, CALM1, CALML5, CAMK2D, CAMK2N1, CAMSAP3, CAP1, CAPN1, CAPS, CARD14, CARD18, CASP4, CASP9, CAST, CASTOR1, CASZ1, CBARP, CBX7, CCDC120, CCDC126, CCDC13, CCDC149, CCDC28A, CCDC32, CCDC69, CCDC71L, CCL20, CCL5, CCN2, CCNA1, CCNG2, CCPG1, CD109, CD164L2, CD24, CD248, CD55, CD59, CD63, CD68, CD86, CD9, CDC34, CDC42BPG, CDH1, CDH16, CDH26, CDK19, CDK5R1, CDKL5, CDKN1A, CDKN1B, CDKN1C, CDKN2B, CDS1, CDSN, CDYL, CEACAM1, CEACAM19, CEACAM6, CEBPA, CEMIP2, CERCAM, CERS3, CES1, CFLAR, CGN, CHAC1, CHD2, CHIC2, CHMP1B, CHMP4C, CHP1, CHP2, CHPF, CHRNA9, CHRNB1, CIB2, CIDEA, CITED2, CLCF1, CLCN3, CLCN5, CLDN1, CLDN16, CLDN4, CLDN6, CLDN7, CLDN9, CLIC3, CLIC4, CLIP4, CLMN, CLN3, CLN5, CLN8, CLTRN, CMTM4, CNFN, CNGA1, CNNM3, CNOT12, CNTN3, COBL, COL1A1, COL4A5, COL5A3, COL6A1, CORO1B, COXFA4L3, CPA6, CPE, CPEB2, CPEB3, CPEB4, CPT1A, CPTP, CPXM2, CRACDL, CRB3, CRCT1, CREBRF, CRYAB, CRYBG2, CSF2RA, CSF2RB, CSGALNACT1, CSRNP1, CST3, CST6, CSTA, CSTB, CTNNBIP1, CTNS, CTSA, CTSB, CTSD, CTSH, CTSV, CTXN1, CWH43, CXADR, CXCL16, CYB561D1, CYB5R1, CYB5R2, CYLD, CYP1A1, CYP3A5, CYP4F3, CYSRT1, CYTH2, DAPK1, DAPP1, DBNDD1, DBP, DCAF10, DCP2, DCUN1D1, DCUN1D3, DDAH2, DDIT3, DDIT4, DDR1, DDRGK1, DEDD2, DEFB1, DEFB4A, DEGS2, DENND1B, DENND2C, DENND3, DEPP1, DGAT2, DGKQ, DHDH, DHRS1, DHRS3, DIO2, DKK4, DLG1, DLX5, DMKN, DNAH3, DNAJB1, DNAJB2, DNAJB5, DNAJB6, DNAJB9, DNASE1L2, DOCK3, DOP1B, DPP4, DSC2, DSG3, DSP, DSTN, DUOX2, DUOXA1, DUSP1, DUSP10, DUSP8, DYNLT3, DYRK1B, EAPP, ECM1, EEF1A2, EEIG1, EFNA1, EFNA3, EGR3, EHBP1L1, EHF, EIF4A2, ELF3, ELF5, ELFN2, ELMOD1, ELOVL4, EMP1, ENDOU, ENKUR, ENO2, ENPP4, ENTPD2, ENTPD6, EPB41L4A, EPB41L4B, EPB41L5, EPG5, EPHB3, EPHX3, EPS8L1, EPS8L2, ERBB3, ERV3-1, ESM1, ESRP2, ESYT3, ETHE1, ETNK1, EVPL, EXD3, EXOC6, EXTL1, FA2H, FAM110C, FAM131A, FAM219B, FAM222B, FAM25A, FAM25G, FAM43A, FAM47E-STBD1, FAM50A, FAM78A, FAM8A1, FBP1, FBRS, FBXL20, FBXL8, FBXO10, FBXO25, FBXO3, FBXO32, FBXO6, FBXW10B, FCHO2, FCHSD1, FERMT1, FGD3, FGF11, FHIP2A, FIBCD1, FICD, FILIP1L, FLCN, FLVCR2, FN3K, FNBP1, FNDC4, FNIP2, FOSB, FOSL2, FOXA1, FOXO3, FOXO4, FOXQ1, FRAT1, FREM1, FTH1, FTL, FUCA1, FURIN, FUT2, FUT3, FUT6, FXYD3, FXYD5, GAB1, GAB2, GABARAP, GABARAPL1, GABARAPL2, GABRE, GABRQ, GADD45B, GAL, GAN, GAREM1, GARRE1, GAS7, GAST, GBA1, GBA2, GCC2, GCH1, GCNA, GCNT2, GCNT4, GDF15, GDPD1, GDPD3, GET4, GFRA1, GGT1, GGT6, GIPC1, GIPR, GJB4, GJC2, GLCCI1, GLMP, GLRX, GLTP, GMIP, GMPR, GOLGA7B, GOLT1A, GPAT3, GPNMB, GPR107, GPR157, GPRASP3, GPRC5A, GPRC5B, GPSM1, GRAMD1C, GRAMD2B, GRB7, GRHL1, GRHL3, GRIN3B, GSDMA, GSE1, GSN, GTF2B, GUCY1A1, GUCY1B1, GUK1, GULP1, H1-0, H1-2, H2AC18, H2AC19, H2AC6, H2AC7, H2AC8, H2BC11, H2BC12, H2BC15, H2BC21, H2BC5, H3C4, H4C8, HAGH, HAL, HAP1, HBB, HBEGF, HBP1, HCAR2, HCAR3, HDAC5, HDAC9, HDIP1, HEBP2, HECTD1, HERC3, HERPUD1, HES1, HES5, HID1, HIGD1A, HINT3, HIVEP2, HK2, HLA-F, HLA-G, HMBOX1, HMGA2, HMGCR, HMOX1, HOPX, HOXC13, HOXD9, HPGD, HR, HRNR, HS3ST1, HSD11B1, HSD17B2, HSD3B7, HSPB1, HSPB8, HSPG2, HYAL1, HYCC2, ICAM1, ID2, ID4, IDH1, IDS, IER2, IER3, IER5, IFI27L1, IFITM10, IGBP1, IGF2, IGF2BP3, IGFBP3, IGFL1, IGFN1, IGIP, IGSF9B, IL13RA1, IL16, IL17RC, IL17RE, IL1B, IL1RAPL1, IL1RN, IL22RA1, IL2RG, IL32, IL33R, IL36B, IL36G, IL36RN, IL38, IL6R, INAVA, INPP5K, INS, INSIG1, INSIG2, IPPK, IRAG1, IRAK2, IRF6, ISG20, ITGA2, ITGB2, ITGB7, ITGB8, ITPKC, ITPR1, ITSN2, IVL, JMJD7-PLA2G4B, JUNB, JUP, KALRN, KANK1, KAT2B, KCNC3, KCNG1, KCNH2, KCNK1, KCNN4, KCTD11, KDM3A, KDM4A, KDM4B, KDM5B, KDM6B, KDM7A, KIF13B, KIF1A, KIF26A, KIFAP3, KISS1, KLC3, KLF3, KLF4, KLF9, KLHDC8B, KLHL11, KLHL21, KLHL22, KLHL24, KLHL28, KLK10, KLK11, KLK12, KLK13, KLK4, KLK5, KLK6, KLK7, KLK8, KLK9, KMT5C, KPNA7, KPRP, KRT13, KRT15, KRT16, KRT17, KRT18, KRT19, KRT23, KRT3, KRT31, KRT33B, KRT34, KRT37, KRT6A, KRT6B, KRT6C, KRT78, KRT79, KRT8, KRT80, KRT81, KRT86, KRT9, KRTDAP, LACTB, LAMTOR3, LANCL3, LARP6, LATS2, LBH, LCE1A, LCE1B, LCE1C, LCE1D, LCE1E, LCE1F, LCE2A, LCE2B, LCE2C, LCE2D, LCE3A, LCE3C, LCE3D, LCE3E, LCE5A, LCE6A, LCMT1, LCN2, LDAF1, LEMD1, LEPROT, LGALS3, LGI2, LIF, LIPH, LIPK, LLGL2, LMBR1L, LMBRD1, LMF1, LMO4, LMO7, LMTK3, LMX1B, LNX1, LRAT, LRATD1, LRATD2, LRCH4, LRP10, LRP11, LRRC24, LRRC37A3, LRRC4, LRRC8A, LRRC8E, LSR, LURAP1L, LVRN, LY6D, LYNX1, LYPD1, LYPD3, LYPD5, LYPLA1, LYRM1, LZIC, LZTS2, MAB21L4, MACC1, MACF1, MAF, MAFB, MAFF, MAFG, MAGI1, MAL2, MALL, MAML3, MANSC1, MAOA, MAP1LC3A, MAP1LC3B, MAP1LC3B2, MAP3K8, MAP3K9, MAP6D1, MAPK3, MAPK6, MARCKSL1, MARCO, MARVELD2, MAST4, MBD3L2, MBTD1, MCF2L2, MCL1, MCOLN1, MDGA1, MEOX1, METRNL, MFAP3L, MFGE8, MFSD11, MGAT4A, MGLL, MIA, MIEF2, MIF4GD, MINAR1, MINDY1, MINDY2, MINK1, MKNK2, MLPH, MME, MMP1, MMP10, MMP15, MMP19, MMP28, MMP9, MMRN2, MNT, MOAP1, MOB2, MOSMO, MPRIP, MPZL3, MROH6, MSLN, MSMO1, MTFR1L, MTHFR, MTMR3, MUC1, MUC15, MUC16, MUC20, MUC3A, MVP, MXD1, MXD4, MYCN, MYEOV, MYH14, MYO16, MYO18A, MYO1E, MYO5B, MYO6, MYRFL, MYZAP, NAA30, NAALADL2, NAB2, NAGK, NAMPT, NANOS1, NATD1, NBEAL2, NBPF10, NBPF14, NCCRP1, NCF2, NCOA3, NDRG2, NDRG4, NEBL, NECTIN2, NECTIN4, NEFM, NES, NEU1, NFAT5, NFATC2, NFIL3, NFKB2, NFKBIA, NIBAN2, NIPA1, NKPD1, NLRP10, NNAT, NOCT, NOD2, NOL4L, NOTCH3, NOXA1, NPC1, NPDC1, NPEPPS, NPIPA7, NR1D1, NR2F6, NR4A1, NRARP, NRBF2, NRCAM, NRTN, NSF, NTSR1, NWD2, OCLN, ODAPH, OLAH, OPHN1, OPN3, ORMDL3, OSBPL1A, OSBPL2, OSCP1, OSER1, OSMR, OSTM1, OTUB2, OVCA2, OVOL1, OXSR1, OXTR, PADI1, PAIP2, PAIP2B, PANX2, PAOX, PARD6A, PARD6B, PARM1, PATJ, PBXIP1, PCDH1, PCDH9, PCDHGA10, PCDHGA4, PCDHGB2, PCDHGB4, PCDHGB5, PCDHGB6, PCDHGB7, PCDHGC3, PCDHGC5, PCMTD1, PDGFB, PDGFRA, PDIK1L, PDP1, PELI1, PERP, PEX11A, PGAP6, PGBD3, PGCKA1, PGF, PGLS, PGLYRP3, PGLYRP4, PGPEP1, PGRMC2, PHETA1, PHF24, PHLDA3, PHLDB3, PI3, PI4K2A, PIAS4, PIK3C2B, PIK3IP1, PIK3R3, PIM1, PIM3, PINK1, PIP4P1, PKD1L2, PKIB, PKP1, PLA2G15, PLA2G2F, PLA2G4B, PLA2G4C, PLA2G4D, PLA2G4E, PLA2G4F, PLAAT2, PLAAT3, PLAG1, PLAUR, PLCD1, PLCXD1, PLCXD3, PLD1, PLD5, PLEKHA6, PLEKHA7, PLEKHA8, PLEKHB1, PLEKHF1, PLEKHG1, PLEKHG6, PLEKHH3, PLEKHM1, PLEKHN1, PLIN3, PLK3, PLPP2, PLPP6, PLPPR2, PMAIP1, PNLIPRP3, PNPLA8, PNRC1, PODXL, POLD4, POLR2J3, POR, PPARA, PPARD, PPIC, PPIF, PPL, PPM1D, PPM1L, PPP1R15A, PPP1R21, PPP1R26, PPP1R3B, PPP1R3F, PPP2R2C, PPT2, PRB2, PRDM1, PRKCH, PRKCZ, PRODH, PROM2, PRR15, PRR15L, PRR9, PRRG2, PRRG4, PRSS22, PRSS27, PRSS35, PRSS36, PRSS8, PSAP, PSCA, PSEN1, PSG4, PSG7, PSKH1, PSORS1C2, PTCHD4, PTEN, PTK2B, PTK6, PTPN22, PTPN5, PTPRJ, PTPRM, PTPRR, PWWP2B, PXDN, PYGB, QSOX1, R3HDM4, RAB10, RAB11A, RAB11FIP1, RAB11FIP4, RAB11FIP5, RAB24, RAB25, RAB27B, RAB3D, RAB5B, RAB6B, RAB7A, RAB8B, RAB9A, RAC2, RAET1G, RALGPS1, RALGPS2, RANBP9, RAP1GAP, RAPGEF2, RASA1, RASA2, RASAL2, RASD1, RASD2, RASEF, RASGEF1B, RASSF5, RBBP8NL, RC3H1, RDH12, REEP3, REEP6, RENBP, RESF1, RGL2, RGPD3, RGS2, RHBDF1, RHBDL2, RHCG, RHOB, RHOF, RHOV, RHPN2, RIOK3, RIT1, RMDN3, RNASE7, RND3, RNF103, RNF103-CHMP3, RNF11, RNF122, RNF149, RNF169, RNF19B, RNF208, RNF222, RNF223, RNF225, RNF39, RNPEPL1, ROBO4, RORA, RPL17-C18orf32, RPS10-NUDT3, RPS27L, RPTN, RRAD, RRAGC, RRAGD, RRM2B, RSAD2, RSPH3, RTKN2, S100A11, S100A12, S100A16, S100A4, S100A6, S100A7, S100A8, S100A9, S100P, SACK1E, SALL4, SAMD10, SAMD8, SAT1, SATB1, SBSN, SC5D, SCAI, SCD5, SCEL, SCG5, SCNN1A, SCNN1B, SCNN1D, SCNN1G, SDC4, SDCBP2, SDR16C5, SDR9C7, SEC14L1, SEC24A, SECISBP2L, SEL1L3, SEMA7A, SERAC1, SERINC1, SERINC3, SERINC5, SERPINA1, SERPINA3, SERPINB1, SERPINB2, SERPINB5, SERPINB7, SERPINB9, SERPINI1, SERTAD1, SESN1, SESN2, SESTD1, SFT2D2, SGPL1, SGPP2, SH3BGRL2, SH3BP5L, SH3GLB2, SH3PXD2B, SHANK2, SHC2, SHF, SIGIRR, SIK1, SIPA1, SIPA1L2, SIRT4, SKIL, SLAMF7, SLAMF9, SLC12A6, SLC15A1, SLC16A13, SLC16A3, SLC17A5, SLC19A2, SLC20A2, SLC22A23, SLC25A16, SLC25A23, SLC25A25, SLC25A4, SLC25A42, SLC25A45, SLC28A3, SLC2A11, SLC2A12, SLC2A5, SLC30A1, SLC31A2, SLC35A3, SLC35D2, SLC35F4, SLC35F5, SLC39A2, SLC40A1, SLC44A2, SLC44A3, SLC44A4, SLC49A4, SLC52A1, SLC5A1, SLC66A2, SLC67A1, SLC67A2, SLC6A20, SLC9A7, SLCO4A1, SLITRK6, SLPI, SMCO2, SMDT1, SMIM14, SMIM5, SMOC1, SMPD1, SMPD3, SMURF1, SNAP29, SNCB, SNCG, SNRK, SNX15, SNX16, SNX25, SNX9, SOCS6, SOD3, SORCS2, SORT1, SOWAHB, SOX13, SOX8, SOX9, SP140, SP6, SPANXN5, SPATA2L, SPATA31G1, SPDYA, SPINT1, SPNS2, SPNS3, SPON2, SPPL2A, SPRED3, SPRR1A, SPRR1B, SPRR2A, SPRR2B, SPRR2D, SPRR2E, SPRR2F, SPRR2G, SPRR3, SPRR4, SPSB1, SPSB3, SPSB4, SPTAN1, SPTBN2, SPTBN5, SQOR, SQSTM1, SRMS, SRPX2, SSBP2, ST14, ST3GAL1, ST6GALNAC2, STARD10, STEAP4, STK40, STN1, STRN, STX12, STX3, STXBP6, SULT2B1, SVIL, SYF2, SYNRG, SYTL2, SYVN1, TACSTD2, TADA2B, TAF7, TAS1R3, TBC1D10A, TBX19, TCHH, TCHHL1, TCN1, TCP11L2, TEAD3, TEC, TECPR1, TEN1, TENT5A, TENT5B, TFAP2C, TG, TGM1, THAP8, THRB, THSD7A, TICAM1, TIMP2, TINAGL1, TINCR, TJP2, TJP3, TLE3, TLR1, TM4SF1, TM4SF19, TM7SF2, TMBIM1, TMC1, TMC4, TMC7, TMCC1, TMCC3, TMED4, TMED7-TICAM2, TMEM106B, TMEM117, TMEM120A, TMEM125, TMEM132A, TMEM170B, TMEM184A, TMEM185A, TMEM187, TMEM217, TMEM219, TMEM221, TMEM236, TMEM238, TMEM238L, TMEM255A, TMEM265, TMEM38A, TMEM40, TMEM41A, TMEM45B, TMEM59, TMEM63A, TMEM63B, TMEM79, TMEM80, TMEM86A, TMOD3, TMPRSS11E, TMPRSS11F, TMPRSS13, TMPRSS4, TMTC1, TNFAIP2, TNFRSF10C, TNFSF15, TOM1, TOM1L2, TOR4A, TP53BP2, TP53INP1, TP53INP2, TPGS1, TPPP, TPRG1L, TPRN, TPT1, TPTEP2-CSNK1E, TRAF1, TRAK2, TRAPPC9, TREX2, TRIB1, TRIM16, TRIM2, TRIM23, TRIM38, TRIM43, TRIM49, TRIM49D2, TRIM63, TRIM8, TRNP1, TRPV3, TSPAN14, TSPAN17, TST, TSTD1, TTC39A, TTC9, TTYH1, TUBB2A, TUBB2B, TUBB3, TULP4, TUT7, TVP23C, TXNIP, TXNRD1, TYMP, UBALD2, UBAP1, UBE2H, UBE2R2, UBL3, UBN2, UBQLN2, UBR3, UBTD1, UBTD2, UGCG, ULK1, UNC13D, UNKL, UPK2, UPK3BL1, USP2, USP38, USP43, USP53, USP6NL, UXS1, VAMP2, VASN, VGF, VGLL1, VGLL3, VILL, VPS18, VPS37B, VPS4B, VPS9D1, VSIG10, VSIG10L, VSIR, VTCN1, VWA1, VWA5A, VWF, WASL, WDR26, WDR45, WDTC1, WFDC12, WFDC3, WFDC5, WNT10A, WNT2B, WNT7A, WNT7B, WNT9A, WSB1, WSB2, WTIP, WWC1, XK, XKR8, XKRX, YIPF4, YOD1, YPEL2, YPEL3, YPEL4, YPEL5, YWHAZ, ZBTB34, ZBTB43, ZBTB5, ZBTB7B, ZDHHC13, ZDHHC21, ZDHHC24, ZER1, ZFAND5, ZFAND6, ZFHX2, ZFP36, ZFTA, ZFTRAF1, ZFYVE1, ZMAT3, ZMYND15, ZNF117, ZNF143, ZNF165, ZNF185, ZNF217, ZNF365, ZNF416, ZNF425, ZNF426, ZNF431, ZNF432, ZNF433, ZNF460, ZNF524, ZNF610, ZNF654, ZNF662, ZNF750, ZNF763, ZNF821, ZNF83, ZNF836, ZNF841, ZNF844, ZSCAN16, ZSWIM4, ZSWIM8
Column: mmc5.xlsx-PIAS1_KD_up-Table_S4_Differentially_expressed_genes_with_PIAS1_knockdown_in_the_progenitors_state_Related_to_Figure_5

Paper: PMC10794847 (part 1 of 2)
